Gene lists read by software from the paper's tables and supplementary files (Rummagene). Names were converted to human gene symbols, whatever the organism studied; row order is not kept.

Genes (9): BCL11A, GAPDH, GATA1, KLF1, KLF3, LMO2, PABPC1, SOX6, ZBTB7A
Column: 41467_2024_46036_MOESM1_ESM.pdf-14-Unnamed_1

Genes (17): APOA1, C10orf90, C3, CAMKK2, CFAP100, DNAJA3, GINS1, ITIH2, MAD1L1, NTMT1, S100A6, SEPTIN5, TUBAL3, UNC80, ZNF239, ZNF26, ZNF614
Column: 41467_2024_46036_MOESM5_ESM.xlsx-BEL-A_BTM_versus_HSPC_BTM-Gene_symbol

Genes (45): A1BG, A2M, ADAM29, AFP, AHSG, AMOT, ANKRD31, APOH, ART4, C3, CAMKK2, CCDC186, CCDC63, CP, GC, HAUS4, HPX, HSPA14, ITIH1, ITIH2, ITIH3, ITIH4, MT1E, MT1G, NBEA, NTMT1, PCLO, PZP, S100A6, SACS, SEPTIN5, SERPINA7, SERPINC1, SERPINF1, SYNE1, TARBP1, TLE7, TLR1, UNC80, VTN, WASHC4, WDR4, XRRA1, ZDHHC17, ZNF26
Column: 41467_2024_46036_MOESM5_ESM.xlsx-BEL-A_SCM_versus_HSPC_SCM-Gene_symbol

Paper: PMC10899644
